Paper: PMC8420972
Source: Rummagene, which extracts columns of genes from supplementary tables. Genes are given as human symbols even where the study used another organism, and not in the table's order.

Column: 6203759.f1.docx-0-Table_S1_The_primers_of_the_genes_for_qPCR
Caption: Table S1. The primers of the genes for qPCR  Click here for additional data file
Genes (7): CTSG, GAPDH, LCORL, PDGFA, PDGFB, PLAU, TNFRSF4
